Paper: PMC4154646 (part 1 of 2)
Source: Rummagene, which extracts columns of genes from supplementary tables. Genes are given as human symbols even where the study used another organism, and not in the table's order.

Column: pgen.1004566.s012.txt--Genes_bound_by_EZH2_in_NTKO_cells
Caption: NTKO cells and 5,516 (953 genes) in the TKO cells (Figure 4A and Supplemental **Table S2**)  List of genes bound by EZH2 in NTKO cells only, TKO cells only or bound in both cell types.(TXT)  Click here for additional data file
Genes (891): ABHD6, ABTB3, ACE, ACOXL, ACSF3, ACSL1, ACTL6B, ACTR8, ACVR1, ACVR1C, ADAM11, ADAMTS17, ADAMTS7, ADAMTS9, ADAMTSL4, ADAMTSL5, ADCY2, ADGRA2, ADGRG6, ADGRL1, ADORA1, ADRA2B, AFDN, AHR, AIFM1, AIFM3, ALDH4A1, ALDH5A1, ALS2CL, ALX4, ANKRD13A, ANKRD33B, ANKRD52, ANTKMT, AP2A2, APLP1, ARAP3, ARG2, ARHGAP27, ARHGAP29, ARHGEF10L, ARHGEF26, ARHGEF28, ARHGEF3, ARID1A, ARID1B, ARID2, ARID5B, ARL15, ARMH4, ARRB1, ARRDC1, ASAP3, ASPHD1, ASTN2, ATCAY, ATOH1, ATP12A, ATP13A2, ATP4A, ATXN7L1, B3GAT2, BAIAP3, BARHL1, BASP1, BBOF1, BCAN, BCL7A, BEGAIN, BIN1, BMAL2, BOLL, BPHL, BPTF, BRSK2, BSG, BSN, BTBD17, C11orf21, C11orf68, C14orf132, C1QC, C1QTNF12, C1orf159, C2CD5, C4orf36, C8G, CAB39, CACFD1, CADPS, CALM1, CAMK2N1, CAMKV, CAPN5, CAPRIN2, CAPS2, CARD10, CARMIL3, CBFA2T3, CBLB, CBLN2, CBX2, CBX4, CBX7, CCAR2, CCBE1, CCNY, CD151, CD300C, CD300LB, CD7, CDC16, CDC42EP2, CDCA7, CDH15, CDH23, CDH4, CDK5R2, CDKN1C, CELF5, CELSR2, CELSR3, CFAP46, CFAP74, CHAT, CHD7, CHDH, CHPF, CHRM1, CHRNB2, CHST2, CIAO3, CIBAR2, CLCNKA, CLIP2, CLIP4, CLK3, CLSTN2, CMPK2, CNFN, CNIH2, CNIH3, CNN3, CNR1, CNTFR, CNTN2, COBL, COL13A1, COL26A1, COL27A1, COL5A3, COL6A1, COL6A2, COL9A2, COL9A3, COMP, COTL1, COXFA4L2, CPD, CPLANE1, CPNE4, CPZ, CRACR2B, CRAMP1, CREB3L3, CRYBA2, CSMD2, CTNNB1, CTSH, CTTNBP2, CYBRD1, CYP11B2, CYTH3, DACH1, DBH, DCBLD2, DCLK1, DCTN6, DCXR, DEGS2, DGKG, DGKZ, DHRS3, DISP3, DLL3, DLX3, DMKN, DNER, DOCK4, DOCK6, DOK7, DPEP1, DPH1, DRAM1, DRAP1, DRAXIN, DUOX2, DUOXA2, DUSP9, DYNC1LI2, DZIP1L, E2F7, EBI3, EDIL3, EEF1A2, EEIG1, EFNA2, EGR4, EHD2, ELAC1, ELOVL7, EMID1, EML5, ENTPD2, ENTPD5, ENTREP1, EOGT, EPAS1, EPHA8, EPHB4, EPN3, EPO, ESRP1, ETV4, EXD3, EXOC2, EYA4, F10, F2R, FADS2, FAM13B, FAM169A, FAM174B, FBLIM1, FBN1, FBN3, FBP1, FBXL15, FBXW5, FCHO2, FEV, FFAR1, FFAR2, FGD6, FGF12, FGF17, FGF9, FHIP1A, FHL2, FIBCD1, FIGNL2, FKBP9, FLI1, FLOT1, FMN2, FNBP1, FNDC11, FNIP2, FOXD1, FOXF1, FOXF2, FOXJ3, FOXL2, FOXL2NB, FOXN3, FREM3, FRMPD1, FSCN2, FSTL4, FZD5, FZD8, GABBR1, GALC, GALNT3, GAPDHS, GATA4, GATA5, GATA6, GCAT, GDNF, GFER, GFI1B, GFRA1, GGN, GINS3, GLI4, GLIPR2, GMDS, GNAO1, GNAT1, GNB4, GNE, GNG4, GNG8, GPC1, GPC4, GPC5, GPR150, GPR161, GPR176, GPR20, GPR4, GRID1, GRIK5, GRIN1, GRIN3B, GRK1, GRM4, GRPR, GSC, GSPT2, GTF2A2, GULP1, H3-3A, HACD2, HAPLN1, HAPLN2, HAPLN3, HBA2, HCN2, HDDC2, HDGFL3, HEBP2, HECTD1, HECW2, HEG1, HELZ2, HERC5, HES4, HGFAC, HIC1, HIPK2, HK1, HMCN1, HNRNPA1L2, HNRNPLL, HOMER2, HOXB6, HOXC11, HOXC12, HPGD, HPSE, HR, HS1BP3, HSPA12A, HTR5A, HTR6, ICA1, ICOSLG, IER3, IFITM5, IFT140, IGF2BP3, IGFBP7, IGFL1, IKZF2, IL17RB, IL20RA, ILDR1, IMPDH1, INAFM1, INHBB, INPP4B, INSRR, ISOC1, ITGA2, ITGA8, ITPR1, ITSN2, JADE3, JAG2, JARID2, JPH3, KALRN, KCNA1, KCNA3, KCNB2, KCNC1, KCND3, KCNH1, KCNH4, KCNK13, KCNMA1, KCTD18, KCTD20, KDM3B, KHK, KIAA0513, KIF1B, KIF26A, KIF5A, KIT, KLC1, KLF2, KLF4, KLHL17, KLHL2, KMT2C, KRAS, KREMEN2, KRTAP10-10, KRTAP10-2, KRTAP10-8, KRTAP12-1, KRTAP12-3, KRTAP5-6, LAMA5, LAMC3, LANCL3, LARS2, LAT2, LBH, LBX2, LCN8, LDLRAD4, LEF1, LGALS3, LGR6, LHX5, LHX9, LIFR, LILRB2, LIN28A, LMF1, LMNB1, LMO2, LOC728743, LRFN2, LRP11, LRRC47, LRRC8E, LSM11, LTB, LTBP1, LTBP2, LY6D, LYNX1, LYPD2, MAB21L4, MAD2L2, MAFA, MAFF, MAG, MAP3K8, MAP6, MAP7, MAPK8IP2, MAPKAPK2, MAPRE2, MAST3, MATCAP1, MATN2, MATN3, MC5R, MCC, MCF2L, MCOLN3, MCUR1, MEGF9, METRN, METRNL, MEX3D, MFAP3L, MGAT5B, MICALL2, MKX, MLLT3, MME, MMP15, MNAT1, MRGPRF, MRPL3, MRPL39, MRPL44, MSI1, MSLN, MT2A, MTHFD1L, MTRES1, MUC12, MUC4, MYBPC2, MYO10, MYO1F, MYO5B, MYT1, N4BP3, NAB1, NACC2, NAV2, NAXD, NCALD, NCAM2, NDNF, NDRG4, NDUFAF1, NEDD4, NEK5, NELFA, NELFB, NELL2, NEUROD2, NEUROG3, NEXMIF, NFATC1, NFIB, NFKBIZ, NHSL2, NICOL1, NIN, NIPAL2, NKAIN3, NKD1, NKX3-1, NMRK2, NMT2, NMUR1, NOC2L, NOTCH1, NOTUM, NOXA1, NOXO1, NPAS4, NPPC, NPR1, NPTX1, NPTXR, NR4A2, NRARP, NRG1, NRIP1, NRP2, NSG1, NTF4, NTN3, NTN4, NTRK1, NUAK1, NUDT14, NUDT4, NUDT4B, NXPH3, NYAP1, OBP2B, ONECUT1, ONECUT3, OPRL1, OSBPL1A, OSBPL3, OSBPL5, OSR1, OTOF, OTOP3, OTX1, P3H2, PANK4, PAQR5, PARP16, PARP4, PCBD2, PCDH7, PCSK4, PDE10A, PDE4C, PDE9A, PDGFA, PDLIM3, PDLIM5, PDX1, PEAR1, PET117, PEX13, PFN2, PGF, PGGHG, PGGT1B, PGRMC1, PHOSPHO1, PIGZ, PIK3CD, PIM1, PKD2, PKDCC, PKP3, PLAC8, PLAU, PLEC, PLEKHF2, PLEKHO1, PLIN4, PLK5, PLLP, PLPP5, PLXNC1, PLXND1, PNMA8B, PNMT, PNPLA3, POLR2L, POPDC1, PPARA, PPL, PPM1J, PPP1R14C, PPP1R16B, PPP1R26, PPP2R2C, PPP2R3A, PPP2R5B, PPT2, PRDM12, PRDM6, PRDX2, PRKCE, PROS1, PRR16, PRRT3, PRRX2, PRSS12, PRSS21, PRSS23, PRSS27, PRSS33, PRTG, PRXL2B, PSD, PTHLH, PTPRA, PTPRG, PTPRM, PTPRN, PTPRU, PUS10, PXK, PXT1, RAB11FIP2, RAB20, RAB30, RAB31, RAB37, RAB6A, RAB6B, RAI2, RANBP9, RAP1GAP, RAP1GAP2, RAP2B, RASAL2, RASD2, RASIP1, RASL11A, RBFOX3, RBM17, RBM24, RBM47, RBPMS, RCOR2, RDH10, REEP2, REEP6, RELN, RELT, REPS1, RERE, RERG, RGMB, RGS10, RGS11, RGS19, RGS7, RHOU, RNF128, RNF150, RNF152, RNF208, RNFT2, ROBO3, ROR2, RPL7, RPP25L, RPS6KC1, RSPO3, RTN4R, RTP5, RUFY3, RUNX1, RXRA, S1PR1, SAMD4A, SAPCD2, SAR1B, SAXO4, SBK1, SBSN, SCAF8, SCAND3, SCN1B, SCN8A, SCRT1, SCRT2, SEC24B, SEMA4B, SEMA5A, SEMA6A, SEMA7A, SERHL2, SERPINE1, SESTD1, SEZ6, SEZ6L2, SFRP5, SFTPC, SGCZ, SGK1, SH3BP5, SH3GL2, SHB, SHQ1, SHROOM1, SKIDA1, SLC12A8, SLC16A3, SLC22A12, SLC25A30, SLC29A2, SLC29A4, SLC2A13, SLC34A3, SLC35D3, SLC37A2, SLC5A5, SLC6A5, SLC6A8, SLC8A2, SLC8A3, SLC8B1, SLC9A3, SLCO4A1, SLF2, SLX9, SMAP1, SMARCD2, SMIM24, SMIM8, SNAI3, SNTG2, SNX18, SNX19, SNX22, SOCS1, SOCS3, SOCS7, SOD2, SORL1, SOX5, SOX7, SP5, SP6, SPINT1, SPMAP2, SPNS2, SPR, SPRED3, SPRING1, SRD5A3, SRPK3, SRPX, SSBP3, SSRP1, ST6GAL1, STKLD1, STX18, STXBP5L, SULF2, SULT2A1, SURF4, SURF6, SVIL, SYNC, SYNDIG1, SYNDIG1L, SYP, SYT2, TAMALIN, TAMM41, TBC1D12, TBC1D14, TBC1D8, TBXAS1, TC2N, TCEA1, TCF7, TCFL5, TDRD7, TENT5A, TFAP2C, TFCP2L1, THBS1, THRB, THUMPD2, TIAM1, TLE1, TLE4, TLL1, TMEM145, TMEM164, TMEM167B, TMEM185A, TMEM198, TMEM200C, TMEM44, TMEM51, TMEM92, TMOD1, TNFRSF18, TNFRSF25, TNFSF9, TNIK, TNXB, TOMM6, TP53BP1, TPD52, TPD52L1, TPK1, TPPP, TRAF5, TRARG1, TRIM3, TRIM36, TRIM47, TRPM2, TRPM4, TSLIG3B, TSPAN32, TSPAN4, TSPAN5, TSR2, TTPA, TUBGCP3, UBAC1, UBE2D2, UBQLN2, UBXN10, UCHL3, UFSP1, UQCC4, USP27X, USP46, UST, VAMP4, VEZT, VGF, VPS13D, VPS26C, VPS36, VSIR, VWA1, VWA8, WDFY1, WDFY3, WDR36, WDR41, WFDC1, WIPF1, WNT4, WNT5A, WNT7B, WNT9A, WRNIP1, XKR6, XKR7, XYLB, YIF1A, ZBTB7A, ZCCHC2, ZFHX4, ZFYVE16, ZFYVE9, ZHX2, ZMYM5, ZNF277, ZNF318, ZNF341, ZNF365, ZNF398, ZNF488, ZNF518A, ZNF532, ZNF621, ZNF696, ZSWIM6

Column: pgen.1004566.s012.txt--Genes_bound_by_EZH2_in_TKO_cells
Genes (200): ACVR1B, ADAMTS1, ADAMTS13, ADCY6, ADD2, ANKRD18A, ANKRD29, APBB1, AQP6, ATRNL1, B4GALNT3, B4GALT5, BACE2, BAZ2B, BCL11A, BEND4, BIK, BIRC7, BRPF3, C14orf180, CACNA2D1, CACNB3, CAP2, CATSPERZ, CAV1, CBX6, CCDC39, CCN2, CD9, CDK6, CDON, CEBPD, CELF2, CEMIP2, CHGB, CHRNA7, CHSY3, CPVL, CR2, CRIM1, CRLF1, CTBP2, CYP27B1, CYP2W1, DCBLD1, DDAH1, DIXDC1, DKK1, DMTN, DUSP26, DUSP5, EBF1, EFNB2, EGFL7, EHHADH, ELOVL4, ENAH, EPHA7, ERBB3, FADS1, FAM133A, FAM149A, FAM234B, FGF14, FOSL2, FOXB1, FOXN4, FRA10AC1, FRMD4B, FZD1, FZD3, GALNT14, GJA3, GLI3, GLIS3, GPR135, GRHL1, HERC3, HLA-F, HLX, HOXC9, HOXD13, HUNK, IGFBP5, IL17RC, IL1RAP, IL6, INS, INS-IGF2, ISCA2, ITGA1, LIN7A, LMOD1, LONRF3, LRRK2, MAP3K9, MAST1, MBP, MEIS2, MICA, MID1, MPP1, MPP3, MPPED2, MSRB3, MTURN, MTUS1, MYO6, NAP1L3, NAV1, NDST3, NEO1, NEURL1, NFATC4, NKAIN2, NPC2, NR6A1, NRG3, ODAD2, OPTC, PAK1, PANK1, PARD3, PAX6, PELO, PERP, PFN3, PHC2, PLAG1, PLCL1, PLD1, PLEKHH1, PLK2, PMEPA1, PODXL2, POU2AF3, PPFIA2, PPFIBP2, PPM1H, PPP1R9A, PPP4R4, PRKG1, PRR15, PRR5L, PTPN12, PTPN13, PTPN21, PTPN3, PTPRJ, RAB11FIP5, RAPH1, RASSF8, RBFOX2, RBMS1, RIMKLA, RIMS2, RNF130, RNF24, RNF8, RTL5, SAMD13, SATB1, SDC1, SEPTIN10, SESN3, SH3BGRL2, SH3PXD2B, SHISA5, SLC16A2, SLC16A9, SNPH, SOWAHC, SOX9, SP7, SP8, SPART, SPTSSB, SSTR2, STC2, SV2B, TAS1R2, TBC1D8B, TCEAL3, TMEM229B, TMEM59L, TRIM54, TSKU, TSPAN12, TTC39C, TTLL7, TUBA1A, UACA, UGT8, ZNF362, ZNF385A, ZNF395, ZNF503, ZNF521, ZNF629, ZSWIM5

Column: pgen.1004566.s012.txt--Genes_bound_by_EZH2_in_NTKO_and_TKO_cells
Genes (683): A4GALT, ABCG1, ABCG4, ABR, ABTB2, ACHE, ACTRT2, ADAMTS19, ADAMTSL2, ADCY4, ADGRB2, ADM, ADRA1A, ADSS1, AFF2, AGRN, AIF1L, AIRE, AKAP12, ALCAM, ALK, ANTXR1, ANXA3, APC2, APLN, AQP12B, ARFGEF3, ARHGAP26, ARHGEF11, ARHGEF16, ARID3C, ARVCF, ASIC1, ASIC4, ATF3, ATOH8, ATP1B1, ATP2B3, ATP6V0E2, ATP6V1C2, AUTS2, AXL, B3GLCT, B4GALNT4, BAHCC1, BAHD1, BAIAP2, BAMBI, BCAT1, BCL6, BCORL1, BDNF, BEST2, BGN, BHLHE23, BHLHE41, BICDL2, BMI1, BMP1, BMP4, BMP6, BMPER, BMPR1B, BMPR2, BRD3, C19orf73, C1QL4, C1QTNF1, C1QTNF8, C2CD4A, C2CD4C, C3orf70, CABP1, CACNA1G, CACNA2D2, CADM4, CADPS2, CAMK2N2, CAMK4, CASKIN1, CASZ1, CBARP, CBR3, CCDC27, CCDC40, CCDC71, CCDC85A, CCNA1, CCND1, CCND3, CD24, CD44, CDC42EP1, CDC42EP3, CDKL1, CDKN1A, CDR2L, CDS1, CELF3, CEP170B, CEP85L, CFAP276, CFAP77, CGB7, CHN1, CHRD, CHRNA4, CHST1, CITED1, CIZ1, CLCF1, CLCNKB, CLDN7, CLIC5, CLMB, CLTCL1, CNKSR2, COBLL1, COL19A1, COL1A1, COL20A1, COX16, COX6B2, CPE, CPLX2, CPLX3, CRABP2, CRHR1, CRX, CRYZL1, CSF1, CSPG5, CXCL16, CXCR4, CYP26B1, DACT1, DACT3, DAGLA, DDR1, DENND3, DENND5A, DENND5B, DGKI, DISP2, DKKL1, DLG3, DLG5, DLK2, DLL1, DLL4, DLX1, DLX2, DLX4, DNAJB8, DNAJC22, DNM1, DOC2A, DOCK5, DPYSL5, DSE, DSP, DUSP15, DUSP4, DUSP8, ECE1, EEF1A1, EFNA1, EFNA5, EFR3B, EGR1, EGR2, EGR3, EIF4E3, ELAPOR1, ELFN2, ELMOD1, EML6, EMX1, ENO2, ENPP5, ENTREP2, EPB41L4A, EPHA4, EPHB2, EPPK1, EPS8, ESPN, ETNPPL, EXPH5, FAM131B, FAM163B, FAM43A, FAM78B, FAM91A1, FAXC, FBXL16, FBXO6, FERMT2, FEZ1, FGF13, FGFR1, FGFR3, FGFRL1, FHOD1, FHOD3, FIMP1, FMNL2, FNBP1L, FOS, FOXA3, FOXC1, FOXI3, FOXP2, FOXQ1, FRAS1, FRS3, FSCN1, FST, FSTL3, FUT2, FZD4, FZD7, GAB3, GAD1, GAL3ST4, GALNT6, GAREM1, GAS6, GATA2, GATA3, GBX1, GDF1, GDF6, GDPD5, GFI1, GGTA1, GJB2, GJC1, GLI1, GLUL, GMPR, GNA11, GNAL, GNG13, GPR162, GPSM1, GPSM2, GRHL3, GRIN2C, GRIN2D, GRK5, GRM8, GSDME, GTF3C3, GXYLT2, H1-0, HAP1, HBA1, HBD, HECTD2, HES1, HES2, HES3, HES5, HEY1, HEY2, HEYL, HMG20A, HMGA2, HOXB8, HOXB9, HOXC10, HOXC4, HOXC5, HOXC6, HOXD1, HPCAL1, HRH3, HS3ST6, HS6ST3, HSD11B2, HTR7, ICAM5, IFFO2, IFITM2, IFITM3, IGDCC3, IGDCC4, IGF2, IGF2BP1, IGF2BP2, IGFBP3, IGFBP4, IGSF11, IL11, IL17C, IL17RD, ILDR2, INKA1, INO80C, INSM2, IQSEC2, ISLR2, ITGA7, ITGB2, ITGB3, ITGB4, ITPKA, ITSN1, JDP2, JMJD1C, JPH1, KCNA2, KCNB1, KCNH3, KCNIP3, KCNJ4, KCNK12, KCNK15, KCNMB4, KCNN1, KCNN2, KCNQ2, KCNQ3, KCNT1, KCTD1, KDM5B, KIF26B, KISS1R, KLF15, KLHL13, KLHL29, KRTAP10-11, KRTAP10-12, KRTAP10-4, KRTAP5-2, KRTAP5-4, KRTAP5-5, L1CAM, LACTB, LCN10, LCN6, LCN9, LFNG, LGI3, LHB, LHFPL2, LHFPL6, LHX1, LHX2, LHX4, LILRB5, LINGO1, LKAAEAR1, LMO1, LMTK1, LMX1B, LOXL1, LRATD1, LRCH1, LRP12, LRP2, LRP4, LRRC73, LRRK1, LRTM2, LSP1, LTBP4, LYSMD2, MAL2, MAML3, MAMLD1, MAOA, MAPK4, MARCHF3, MARCKS, MAST4, MATK, MCAM, MCTP1, MDGA1, MDK, MECOM, MED12L, MEGF11, MEGF6, MEIS3, MID2, MISP, MLN, MMP16, MMP25, MMS19, MOB3B, MPP2, MRGPRG, MUC2, MUC5B, MUC6, MYC, MYH11, MYMK, MYRF, MYRIP, NAT16, NBEA, NBL1, NCAM1, NCKAP1, NECTIN2, NES, NEU4, NEUROG2, NFE2, NFIA, NFIX, NGFR, NHERF2, NID2, NKAIN4, NLGN1, NOG, NOVA2, NPAS1, NPBWR2, NPDC1, NPPB, NR2F1, NR3C2, NR4A3, NRN1, NRP1, NRXN2, NSD2, NT5C1A, NTNG2, NTSR1, NXN, NXPH4, OCLN, OSBPL6, OTOP2, OVOL1, P3H3, P4HA2, PABPN1L, PACSIN3, PALD1, PALM, PAX2, PAX5, PCDH1, PCDH11X, PCGF2, PCOLCE2, PDE2A, PDE5A, PDE8A, PDGFB, PDGFRA, PELI2, PERM1, PHLDA1, PHLDA2, PHLDB1, PHLDB2, PIANP, PKIB, PKNOX2, PLCG2, PLCH2, PLEKHG1, PLEKHG5, PLS3, PLXDC2, PLXNA2, PLXNB1, PNMA2, POPDC3, POU3F3, PPFIA3, PPIC, PPM1E, PPP1R13B, PREX1, PRICKLE1, PRICKLE4, PRKAA1, PRRT4, PRSS22, PSCA, PSD2, PTH2, PTMS, PTPRZ1, PTTG1IP, PXDC1, PXYLP1, RAI14, RASA3, RASGRP2, RASSF2, RASSF5, RBBP8NL, RBPMS2, REEP1, RGCC, RGMA, RGS17, RGS20, RHBDF1, RHBDL3, RNF220, RPL38, RRAD, RRAGD, RRAS2, RREB1, RTBDN, RTN2, RTN4RL1, RTN4RL2, SAMD11, SAMD14, SAMD5, SARDH, SATB2, SCRN1, SDC2, SDC3, SDK1, SEC14L2, SEMA3B, SEMA3F, SEMA5B, SEPTIN4, SERINC2, SERPINA12, SERTAD4, SFMBT1, SGK3, SGMS2, SH2D5, SH3BP4, SH3RF1, SHISA3, SHISA7, SHOX2, SIGIRR, SIX1, SLC16A14, SLC17A7, SLC22A23, SLC27A3, SLC2A6, SLC30A3, SLC35G2, SLC38A3, SLC45A3, SLC4A4, SLC60A1, SLC9A5, SLCO3A1, SLITRK2, SLITRK5, SMAD3, SMAD6, SMAGP, SMARCD3, SMIM14, SNTB1, SNX33, SNX9, SOHLH1, SORCS3, SORT1, SOWAHB, SOX21, SPATA13, SPATS2L, SPHK1, SPINK2, SPIRE1, SPRY2, SRMS, SRRM3, SRSF12, SSTR5, STMN3, STOX2, STUM, SULT2B1, SV2C, SYMPK, SYT12, SYT5, SYT7, SYT8, SYTL2, TANC1, TBC1D16, TBC1D4, TBC1D9, TBX1, TEAD2, TENM4, TESC, TESK2, TET1, TFAP2A, TH, THPO, TJP1, TJP2, TLCD3B, TLE2, TLX2, TMCC2, TMEFF2, TMEM121, TMEM132A, TMEM132E, TMEM150C, TMEM151B, TMEM158, TMEM170B, TMEM229A, TMEM255B, TMEM266, TMEM47, TMOD2, TNFRSF10C, TNFRSF11A, TNFRSF13C, TNNI2, TNNT3, TNRC18, TOX, TP73, TPSB2, TPSD1, TPSG1, TRABD2A, TRIB2, TRIM7, TRNP1, TRPC3, TRPM5, TSPEAR, TTC9, TTLL10, TTLL9, TUBA4A, TUBA4B, TUBB2A, TUBB2B, TUBB3, UBTD1, ULBP2, UNC13A, UNC5B, USH1G, VASH1, VAV3, VCAN, VEGFC, VWA5B2, WASF3, WNT1, WNT6, WWC2, XKR4, YAP1, YPEL2, ZFPM2, ZFYVE28, ZG16B, ZMIZ1, ZMYND15, ZNF467, ZNF469, ZNF704, ZNF827

Column: pgen.1004566.s014.txt--Up_with_EZH2i_in_MMSET-high_cells
Caption: upregulated in MMSET-high cells and 1412 genes were activated in the TKO cells (Supplemental **Table S4**)  List of differentially expressed genes (≥2-fold) upon EZH2 inhibition in KMS11 and TKO cells.(TXT)  Click here for additional data file
Genes (416): ACOT12, ADAMTS2, ADAMTS8, ADAMTSL5, ADAP1, ADGRL1, ADH6, ADORA1, ADSS1, AJUBA, AK4, AKAP19, ALX1, ANXA1, APBA1, APOE, ARHGAP20, ARHGEF10L, ARHGEF17, ARHGEF28, ARL4D, ARL9, ARMH1, ARNT2, ASIC1, ASPNAT, ATCAY, ATP8B3, AZGP1, BCHE, BCL11B, BCL6, BEND7, BGLAP, BHLHE40, BHLHE41, BLNK, BMP7, C11orf91, C19orf33, C1orf162, C20orf144, C3orf18, CACNA2D2, CADM4, CAMK2N1, CAMKK1, CAP2, CARD9, CASKIN2, CCDC148, CCDC40, CCDC62, CCSER1, CD19, CDH4, CDHR1, CDRT4, CEACAM1, CENPS-CORT, CERS1, CFI, CGB2, CGREF1, CHGB, CLCF1, CLDN14, CLSTN2, CNR1, COBLL1, COL4A5, COL5A1, COLGALT2, COPZ2, CORO7-PAM16, CORT, COXFA4L3, CPNE7, CPT1C, CRISPLD1, CRYGS, CTLA4, CTSH, CTTNBP2, CXCL16, CYB5R2, CYBRD1, CYP26A1, CYP46A1, CYSRT1, DACH1, DACT3, DAGLA, DBN1, DBNDD2, DENND10, DIRAS1, DKK1, DLGAP2, DLX1, DLX4, DMTN, DNAAF11, DNAAF3, DNAI3, DNAJB13, DNER, DNM1, DOC2A, DOCK6, DPEP1, DPP7, DRC5, DRD4, DUOX1, DUSP15, EFR3B, EGR1, ELMOD1, ENPP2, EPHB1, EPYC, ETNK2, FAM13C, FAM181B, FAM209A, FANCD2OS, FBLL1, FBXO2, FCGRT, FCRL6, FGF20, FHL3, FLVCR2, FNDC1, FOS, FOSB, FOXD3, FOXN4, FST, FUT7, GAD1, GAREM2, GLRA3, GLRB, GMPR, GNG12, GPC1, GPR15, GPR161, GPR3, GRAMD1B, GREM2, GSTM1, GSTM4, GSTO2, H1-0, H2AC12, H2AC14, H3-3A, H3C13, H3C3, H3C6, HCRT, HIGD1C, HMCN1, HMGA2, HOXA10, HOXA11, HOXB8, HOXB9, HOXD1, HPD, HS3ST3A1, HS3ST5, HSD11B2, HTRA1, IDUA, IL10, IL13RA1, IL6R, INSM1, IQSEC2, JDP2, KCNE2, KCNG1, KCNH3, KCNJ4, KCNJ6, KCNK7, KEL, KIF19, KLF14, KLF15, KLF4, KLHL23, KREMEN1, LDHD, LGALS9C, LHB, LHX6, LHX8, LIPG, LMF1, LMO3, LRMDA, LRP1, LRP3, LRRC8E, LTF, LYPD1, MAEL, MAMLD1, MAPK8IP2, MCOLN3, MELTF, MESP2, METRN, MEX3A, MFAP2, MOV10L1, MRAP, MSANTD3-TMEFF1, MSC, MT1F, MTSS2, MUC1, MXRA7, MYH8, MYL9, MYO3A, MYOF, NAALADL2, NAGS, NAT14, NAV1, NCR1, NCS1, NEBL, NECAB1, NECAB2, NECTIN2, NFIX, NHSL3, NLGN1, NME4, NOS3, NOTUM, NOXA1, NPPA, NPTXR, NR2F1, NR4A1, NR4A2, NT5C1B-RDH14, NXPH4, OLFM2, OLFML2B, OPRL1, OR1F1, OR56B4, OSR1, OSR2, PANX2, PAX1, PCDH10, PCDHGC3, PCP2, PDE4B, PDE9A, PDZD4, PDZD9, PEDS1-UBE2V1, PFKFB4, PGF, PGK2, PHF21B, PHLDA2, PHOSPHO1, PITX3, PLCB4, PLCE1, PLPP3, PLXDC2, PMP22, PNPLA3, POF1B, POPDC3, PPP1R14D, PPP1R1A, PRAC2, PRDX2, PRKAA2, PRRT1, PRRT4, PRXL2A, PSPN, PTPN14, PURG, PYGO1, RAB11FIP5, RAP1GAP, RASL10B, RBPMS2, RCN3, REEP6, RENBP, RGS1, RGS2, RGS9, RHOU, RIBC2, RIMBP3, RIN2, RNF150, RNF157, RNF180, RNF217, ROR1, RPL17-C18orf32, RPL36A-HNRNPH2, RPRM, RRAGD, RTN4RL1, RUBCNL, SAMD11, SAMSN1, SBK1, SCARF2, SCGB2B2, SCRN1, SCUBE1, SDC2, SDC3, SEMA3F, SEMA6B, SEMA6C, SEPTIN3, SEPTIN5, SERPINB9, SFXN3, SH3GL3, SHISAL1, SHROOM2, SIRPA, SLC17A7, SLC22A17, SLC25A2, SLC25A29, SLC25A52, SLC45A3, SLC51B, SLC7A2, SLIT2, SLIT3, SMAD6, SNAI1, SNCB, SNX7, SOCS3, SOHLH1, SORBS3, SOX9, SPHK1, SPRR2G, SPTBN2, SRCIN1, ST6GALNAC3, STAC2, STAT5A, STUM, SYN2, SYNGR1, SYPL2, SYT14, SYT3, SYTL2, TAL1, TAS2R20, TBC1D16, TBX6, TCEAL2, TCF24, TCF7L1, TCP10L, TIPE3, TJP3, TLE6, TMED7-TICAM2, TMEM132A, TMEM132E, TMEM150C, TMEM200A, TMEM217, TMEM47, TMEM98, TOX, TRABD2A, TRIM72, TSPAN19, TSPAN32, TTC22, TTC39A, TTYH3, UAP1L1, VPS37D, VSTM5, VWA5B2, WNT11, WNT16, ZBTB47, ZDHHC1, ZEB2, ZNF385A, ZNF385C, ZNF816-ZNF321P

Column: pgen.1004566.s014.txt--Up_with_EZH2i_in_MMSET-low_cells
Genes (727): A1BG, A4GALT, AADAT, AASS, ABCA1, ABCA5, ACKR3, ACRBP, ACSBG2, ACTL8, ADAM19, ADAMTS3, ADAMTS6, ADCY6, ADGRE2, ADGRG6, ADORA2B, ADPRH, AFF2, AGAP4, AIF1L, AIM2, AK8, AKAP12, AKAP7, ALOX5, ANKRD18B, ANKRD45, ANTXR1, ANXA1, ANXA3, AOC3, APBA1, APBB1IP, APOH, ARAP2, ARFGEF3, ARHGAP20, ARHGAP32, ARHGEF11, ARHGEF28, ARHGEF6, ARID5B, ARL4D, ARMH1, ARMH4, ARNT2, ARPC4-TTLL3, ARPC5, ARRDC4, ARX, ASIP, ASPNAT, ATXN7L1, BATF3, BCAM, BCAR3, BCL6, BEND5, BEND7, BEX3, BEX4, BGLAP, BIN1, BIVM, BIVM-ERCC5, BMP7, BMPR2, BNC2, BOLL, BTC, BTK, C11orf21, C11orf91, C3orf18, C3orf52, C3orf70, C4A, C7orf57, CA2, CACNA2D1, CALHM5, CAP2, CAPN14, CAPN5, CARD6, CCDC148, CCDC149, CCDC181, CCDC38, CCDC85A, CCDC9B, CCL1, CCL3, CCNA1, CCNJL, CD109, CD14, CD247, CD276, CD3E, CD40, CD72, CEACAM1, CELF4, CEMIP2, CERS1, CERS4, CES3, CFAP251, CFAP69, CFHR3, CHMP4C, CHRDL1, CHRM5, CHRNA6, CHRNB2, CHSY3, CIMIP5, CISH, CITED4, CKAP4, CKLF-CMTM1, CLCF1, CLDN14, CLGN, CLIC5, CLIP4, CNR1, CNTN1, CNTN4, COBLL1, COL22A1, COL25A1, COL27A1, COL4A5, COLEC11, CPE, CPEB1, CPNE4, CPVL, CR2, CRYBA2, CRYBG3, CTDSPL, CTLA4, CTTNBP2, CUX1, CXCL6, CYB5R2, CYBRD1, CYP19A1, CYP2U1, CYP4B1, CYSLTR1, DACT1, DAPK2, DCC, DDAH1, DDR1, DENND2B, DGKQ, DISC1, DKK1, DLGAP3, DLX1, DNAAF3, DNAAF9, DNAJB13, DNAJC6, DNM1, DOK6, DPEP1, DPYSL5, DRAM1, DRD4, DSP, DTX1, DUSP15, DUSP26, DUSP4, DYNC1I1, EBF1, EDA2R, EGFL8, EGR1, EHD3, ELAPOR2, ELFN2, ELMOD1, ELOVL3, ELOVL7, EML1, ENAH, ENDOU, EPHB2, EPS8, ERC2, ERLN, ESR2, ESRP1, ESRRG, ETNPPL, EVI2B, EXOC3L4, EXPH5, EYA4, F10, FA2H, FABP6, FAM107B, FAM110B, FAM124A, FAM167B, FAM184A, FAM81A, FAT4, FBLL1, FBLN7, FBXL2, FBXO2, FCRL6, FHIP1A, FHL3, FIGN, FKBP9, FLACC1, FLVCR2, FN1, FN3K, FOXB1, FOXG1, FOXQ1, FRK, FRY, FSD2, FXYD1, FXYD7, FZD2, FZD4, GABRQ, GABRR2, GAD1, GALNT14, GAREM2, GARIN1A, GARIN2, GASK1B, GATA3, GATM, GBGT1, GBP1, GDF9, GEM, GGTLC1, GGTLC2, GH1, GIPC3, GJA3, GMPR, GNB4, GNG13, GNRH2, GPC2, GPR150, GPR157, GPR35, GPR52, GPRASP2, GRAMD1B, GRB14, GRIP1, GRK3, GSTM1, GSTM3, GTF2IRD1, GYPC, H1-0, H3C13, H4C12, HECTD2, HEYL, HLX, HMCN1, HMHB1, HOPX, HOXA11, HOXB13, HOXB8, HOXB9, HOXC13, HOXD13, HSD11B2, HSPA12B, HSPG2, HTRA1, IGSF3, IGSF9, IL13RA1, IL17C, IL17RD, IL6R, IL7R, ILDR2, INKA1, INSL3, IQSEC2, ISM1, ITGA10, ITGA2, KCNAB3, KCNG1, KCNH3, KCNJ15, KCNJ4, KCNMB3, KCNQ3, KDM5B, KHDC1L, KIAA1671, KIF1A, KIF26B, KIF5A, KIF6, KLF15, KLF2, KLF4, KLHL13, KLK14, KRT18, KRT80, KSR1, KSR2, LAMA3, LAMB1, LARP6, LBX2, LCK, LDHAL6A, LENEP, LFNG, LGALS14, LGALSL, LGI2, LHB, LHFPL6, LIMA1, LIMCH1, LMO2, LMO3, LMOD1, LPCAT2, LPIN3, LRMDA, LRP1, LRP3, LRP4, LRRC39, LRRC66, LRRC70, LRRC8E, LRRIQ1, LRRK2, LTA, LTF, LY6D, LY6G5C, MAFB, MAGEB18, MAP3K15, MARCKS, MATCAP2, MATN4, MCF2L2, MCOLN3, MCTP2, MECOM, MET, METRN, MGAT4A, MID1, MID2, MLANA, MME, MOV10L1, MPDZ, MPP1, MPP3, MPP7, MPZ, MRAS, MSRB3, MT1F, MT1G, MTCL3, MUC1, MUC20, MYADM, MYBPC2, MYH14, MYO1D, MYO6, MYOF, MYRF, NACC2, NCAM2, NCKAP1L, NECAB1, NELL2, NEURL1, NEUROG2, NFIA, NIPSNAP3B, NKAIN2, NKD1, NKPD1, NKX6-1, NLGN1, NLRC4, NLRP11, NME5, NMU, NOG, NPFF, NPM2, NPTX2, NPTXR, NR2F1, NR3C2, NR5A2, NRN1, NT5C1B, NTN1, NTRK2, NUP62CL, OASL, ODAD2, OLFM1, OPN1SW, OR10AD1, OSR1, OVOL3, P2RY1, P2RY2, P4HA2, PAK1, PAK6, PAPSS2, PAQR5, PARD3B, PCDH18, PCDHGB5, PCDHGC3, PDE8A, PDGFA, PDIA2, PEDS1-UBE2V1, PERP, PHACTR1, PHOSPHO1, PITPNM2, PITX3, PKDCC, PKIG, PLAAT1, PLAC8, PLAC8L1, PLAG1, PLCH2, PLEKHH1, PLEKHH2, PLK2, PLOD2, PLS1, PLS3, PLSCR4, PLXNA2, PM20D1, PNMA2, POLR2J2, POLR2J3, PON3, POPDC3, POU3F1, POU4F1, PP2D1, PPFIBP1, PPFIBP2, PPIC, PPP1R9A, PREX1, PRICKLE1, PRKAA2, PRKACB, PRKAR2B, PRKCB, PRKCQ, PRKDC, PROS1, PROX1, PRR4, PRR5, PRRT1, PRRT4, PRSS12, PRSS2, PRTFDC1, PRXL2A, PSTPIP1, PSTPIP2, PTGES3L, PTGR2, PTPN13, PTPN14, PTPN21, PTPRJ, PTPRU, PURG, PXYLP1, PYGO1, QPRT, RAB11FIP5, RAB31, RAB39A, RAB40A, RADX, RAI14, RAI2, RAP1GAP, RARB, RARRES1, RASD2, RASL11A, RASL11B, RAX, RBMS2, RBPMS, RBPMS2, RGS17, RGS9, RHBDL3, RIMKLA, RLN3, RND3, RNF152, RNF43, RRAS2, RTKN2, RTL5, RTN1, RUSC2, S100A1, S100A10, S1PR1, SAMD5, SAMSN1, SBK1, SCHIP1, SCN1B, SCN5A, SCRN1, SCT, SCUBE1, SDC3, SELL, SEMA3C, SEMA3G, SEPTIN3, SEPTIN5, SERINC2, SERINC4, SERPINE1, SFN, SGK3, SH3BGRL2, SH3GL2, SH3GL3, SH3TC1, SHF, SHISA3, SHTN1, SIRPA, SKIDA1, SLAMF7, SLC16A10, SLC16A2, SLC16A8, SLC16A9, SLC17A7, SLC19A2, SLC25A27, SLC27A2, SLC30A3, SLC35D2, SLC35G2, SLC44A5, SLC46A3, SLC51B, SLC6A15, SLC7A2, SLC9A5, SLCO3A1, SLCO4C1, SLITRK5, SLPI, SMAD3, SMCO2, SMCO4, SMIM35, SMO, SNAI2, SNAP91, SNPH, SNTB1, SNX10, SNX9, SOCS3, SOWAHB, SOX15, SOX9, SPART, SPATA9, SPDYE1, SPINT1, SPRY2, SPTLC3, SSTR2, ST6GALNAC3, STAC2, STAT4, STAT5A, STIMATE-MUSTN1, STK32B, STUM, STXBP5L, SYBU, SYDE2, SYN2, SYT3, SYTL2, TBC1D9, TC2N, TCEAL3, TCF24, TEC, TENT5B, TEX9, TGFA, TGFB2, TGFBR3, TIPE3, TJP3, TLCD4, TMEM130, TMEM132A, TMEM150C, TMEM163, TMEM17, TMEM176A, TMEM178B, TMEM220, TMEM255B, TMEM266, TMEM74, TMSB15A, TNFRSF19, TNFSF14, TNS2, TNS4, TOGARAM2, TRABD2A, TRAF3IP2, TRIM2, TRIM45, TRMT11, TRNP1, TRPS1, TSKU, TSPAN13, TSPAN15, TSPAN7, TSPAN9, TTC39A, TTC9, TTLL7, TUBB2B, UACA, UBA7, UBD, UNC13B, USP2, VIPR1, VMO1, WDR17, WDR64, WFDC2, WIPF3, WNT6, WNT8B, WWTR1, YAP1, ZAP70, ZBBX, ZBTB47, ZDHHC1, ZDHHC11, ZG16B, ZIK1, ZNF385A, ZNF423, ZNF429, ZNF431, ZNF440, ZNF514, ZNF521, ZNF540, ZNF549, ZNF568, ZNF613, ZNF618, ZNF665, ZNF704, ZNF707, ZNF736, ZNF77, ZNF813, ZSWIM5

Column: pgen.1004566.s014.txt--Down_with_EZH2i_in_MMSET-low_cells
Genes (272): ADAMTS1, ADAMTS10, ADAMTS2, ADAMTS20, ADH6, ADTRP, AKR7L, ALB, ALDH1A3, ALDH8A1, ANKDD1B, ANKRD30BL, APOBEC3H, ARHGAP31, ARHGEF4, ASB4, ATAD3C, ATP5MGL, B3GNT8, BCL2L10, BRME1, C1QTNF12, C1QTNF3, C1orf115, C2CD4C, C4BPB, C4orf36, C8G, CADM2, CCM2L, CCR5, CD180, CD200R1, CD24, CD244, CD52, CDH4, CFH, CGREF1, CHDH, CIDEC, CITED1, CLEC1A, CLEC4A, CRISPLD1, CTNND1, CTPS2, CXCR3, CYS1, DAPP1, DHRS2, DLEU7, DLK2, DNAAF11, DNAAF4, DNER, DOCK1, DRC10, DRC12, EBF3, EFCAB6, EFCC1, ELFN1, EPHA7, EVA1A, FAM229A, FBLN5, FCRL1, FGF14, FGF22, FKBP1B, FLT3, FOXN4, FREY1, FRMPD1, FSTL4, GALNT8, GCNT3, GIMAP8, GNG12, GNG4, GPC4, GPM6A, GPRC5D, GREB1L, GRHL3, GSTP1, H2AC14, H2BC3, H3C4, H3C7, H4C4, HAMP, HES7, HLA-DQA2, HMGA2, HOXD1, HS6ST2, HS6ST3, HYPK, IFIT2, IGSF6, IL24, INHBC, IQCJ-SCHIP1, JCAD, JCHAIN, KCNC3, KCNE2, KDF1, KLF14, KLHL23, KLRC1, LAMB3, LCP2, LDHD, LEFTY1, LOC728392, LSMEM2, LYPD1, MAB21L4, MAL2, MAPK4, MMP9, MOXD1, MRAP, MTTP, MYEOV, NALCN, NCR2, NEURL2, NGFR, NOS3, NPTX1, NRN1L, NT5C1B-RDH14, NTNG1, OLFM2, OR56B4, ORM2, OSCAR, PDE1B, PDE4B, PFKFB1, PGCKA1, PHACTR3, PIPOX, PJVK, PKHD1L1, PKIB, PLA2G10, PLLP, PLPP3, PLSCR2, PMEL, PNMT, PNPLA3, POC1B-GALNT4, POU3F3, POU4F3, PRICKLE2, PRKCZ, PROCA1, PRR15L, PRSS3, PTAFR, PTPN6, PTPRCAP, PTPRE, PTPRN2, PXDN, PYDC1, RAB38, RASL10B, RBAK-RBAKDN, RDH16, RHCE, RLN1, RNF208, RPL17-C18orf32, RPRM, RRH, RSPH1, RSPH9, SCGB2B2, SEMA3F, SERPINB6, SERPINC1, SHC2, SIM1, SKOR1, SLC12A5, SLC14A1, SLC14A2, SLC25A2, SLC25A21, SLC25A41, SLC43A3, SLC45A1, SLC6A3, SMIM24, SOAT2, SPATA32, SPINK4, SPMIP6, SRGAP3, SRPK3, ST6GALNAC2, STARD6, STK32C, SUMO4, SUSD4, SV2C, SYCP2, SYNE4, TAS2R3, TAS2R5, TBXT, TCERG1L, TDRD12, THNSL2, THSD1, TLR3, TMEM132E, TMEM139, TMEM176B, TMEM204, TMEM31, TMEM89, TNFRSF13C, TNFRSF18, TNFRSF6B, TNFSF13B, TOX, TPO, TPRG1, TRIM17, TRIM9, TRMT9B, TSNAXIP1, TSPAN32, TSPO2, TTC36, TVP23C-CDRT4, UNC13D, UPK3BL1, VAMP5, VEGFC, VGLL3, VHLL, WFDC3, WNT16, ZACN, ZBP1, ZFAND4, ZFP82, ZNF100, ZNF141, ZNF155, ZNF175, ZNF197, ZNF254, ZNF30, ZNF385C, ZNF528, ZNF559-ZNF177, ZNF563, ZNF570, ZNF599, ZNF790, ZNF816-ZNF321P, ZNF844
